Gene lists read by software from the paper's tables and supplementary files (Rummagene). Names were converted to human gene symbols, whatever the organism studied; row order is not kept.

Genes (6): C6orf47, BAG6, CLIC1, PRB3, MSH5, GPANK1
Column: Table_4.doc-0-Groups
Caption: showed high levels in septicaemia and pneumonia models, as listed in Tables 3S , **4S**  Click here for additional data file

Genes (5): MSH5, BAG6, PRB3, CLIC1, GPANK1
Column: Table_3.doc-0-Groups
Caption: GEN-treated G2 that showed high levels in septicaemia and pneumonia models, as listed in **Tables 3S**  Click here for additional data file

Paper: PMC10165089
